Paper: PMC3766266 (part 58 of 105)
Gene lists read by software from the paper's tables and supplementary files (Rummagene). Names were converted to human gene symbols, whatever the organism studied; row order is not kept.

Column: 1476-4598-12-70-S6.xlsx-c2_all_v3_1_symbols_7ARACNE_FAe-Unnamed_134
Genes (784): A2M, ABCB9, ABI3, ACAP1, ACLY, ACSS1, ACTN2, ADAMTS1, ADM, ADNP2, ADRA1D, ADSS1, AGO2, AGR2, AHCY, AK2, AKAP1, AKR1B15, AKT1S1, ALCAM, ALDH1A3, ALDH1B1, ALG10, AMDHD1, AMOTL2, AMPH, ANK3, ANKRD11, ANLN, AOC3, APLNR, ARFGAP1, ARFGEF2, ARHGAP6, ARID5B, ARL6IP5, ARMCX2, ARMCX3, ARMCX6, ARPP19, ASPH, ASPM, ATG10, ATP5IF1, ATP6AP2, ATXN7L3B, AUNIP, B3GNT4, BCAM, BCDIN3D, BCL2, BCL2L1, BCR, BDKRB1, BHLHE23, BID, BOLA3, BRIP1, BTG2, BUB1, C18orf32, C1QA, C1QTNF12, C1R, C2CD5, C3orf62, C6orf136, C8orf33, C9orf40, CA9, CACNA1G, CAMTA1, CAP2, CASP12, CASP2, CBLN1, CCDC186, CCDC25, CCDC6, CCL28, CCL3, CCN5, CCNB1, CCNE1, CCNG1, CCSER2, CCT4, CCT5, CD180, CD19, CD276, CD44, CD48, CD82, CD9, CD99, CDC23, CDCA2, CDCA3, CDK13, CDK14, CDK2AP1, CDK6, CDK9, CDS1, CEBPD, CELA3B, CELF2, CENPH, CEP128, CEP192, CFH, CHRFAM7A, CHRNA5, CILK1, CITED2, CKB, CKS2, CLCA1, CLCC1, CLEC11A, CLEC3B, CNN1, COL3A1, COL5A1, COPS5, COPS7A, CORO2A, COX17, CPLX2, CPQ, CPT1A, CRAT, CREB3L2, CRHBP, CRIP2, CRTC2, CSGALNACT2, CSNK1G1, CTSE, CUL7, CUTC, CX3CL1, CX3CR1, CXCL14, CXCL2, CXCL5, CXCL9, CYB5B, CYBA, CYC1, CYFIP2, CYP2C18, CYP4V2, CYTH1, DAAM2, DAP3, DAPP1, DBN1, DCAF4L2, DCAF7, DCLK3, DCP2, DDC, DDN, DDX11, DDX23, DDX25, DEF8, DEFB1, DEFB106B, DEGS1, DENND2D, DEPDC1B, DERA, DGAT1, DIDO1, DLGAP2, DLGAP5, DNAJB5, DNAJC15, DNPH1, DOCK4, DOK4, DOP1A, DPYSL3, DRAM1, DST, DTNA, DUS3L, DUSP1, DUSP22, DUSP6, EBF1, EDAR, EDF1, EEF1B2, EFNA1, EFTUD2, EGFR, EHD2, EHD4, ELFN1, ELL2, ELOC, ELOVL2, EMC6, EMP1, ENC1, ENO1, ENO2, ENTPD2, EPB41, EPHB3, ERG, ESD, EXOSC2, EXOSC8, EYA2, FABP5, FANCA, FBLN1, FBXO32, FCER1G, FGFR1, FGFR2, FHL2, FKBP4, FKBP5, FMO3, FNDC3B, FOXC1, FOXD1, FOXO1, FPR1, FRYL, FTH1, FUT2, FXYD6, G3BP1, GALE, GALNT1, GALNTL6, GALR1, GBP7, GDE1, GDF10, GEMIN5, GGT5, GIPC1, GIPC2, GLCE, GMPR, GNAO1, GNB3, GNGT2, GOLIM4, GPN1, GPR171, GPR3, GPR34, GPR78, GRHPR, GRIK1, GSE1, GSTM2, GSTZ1, GTF2I, GTF3A, H2AC8, H3-3B, H4C14, H4C2, H4C3, HADHB, HAND2, HAO1, HAUS6, HAX1, HCK, HDAC2, HDAC5, HDLBP, HERPUD1, HHEX, HLA-E, HLTF, HMGN2, HMGN4, HMMR, HNF1A, HS3ST1, HS3ST4, HSD17B10, HSPA5, HSPB1, HSPH1, HTATIP2, HTR2C, IAPP, ICAM3, ICMT, IDH2, IER3, IFI30, IFITM1, IFITM3, IFNL1, IFT122, IFT25, IGF2, IGFBP4, IGFBP7, IL1B, IL6R, IMMT, IMPA2, INA, INHBC, INPP1, INSR, IRAK2, IRF9, IRS2, ISG20, ITGA5, ITGAV, ITGB6, ITK, ITM2C, ITPA, ITPR1, IVNS1ABP, JADE2, JAG1, JAK2, JUN, JUNB, KAT6B, KAT7, KBTBD6, KCNA5, KCND2, KCNG1, KCNK3, KCTD12, KDELR3, KDM5A, KIAA0319, KIF5B, KLF4, KLF6, KLHL29, KLK6, KMT2A, KPNB1, KRAS, KRT23, L2HGDH, LAMA5, LAMB2, LAMTOR2, LATS2, LCN2, LDHD, LDLRAP1, LEFTY2, LGALS3BP, LGMN, LHFPL2, LHX5, LHX9, LMTK2, LPCAT1, LPCAT4, LPXN, LRRK2, LSR, LTO1, LUC7L3, LY6H, LYST, MACC1, MACIR, MAD2L1, MAFB, MAK16, MAML2, MAN2A1, MAPK1, MAPK3, MARCHF2, MARK3, MARVELD2, MASTL, MATR3, MBP, MCM7, MED4, MELK, MEST, MGAT5B, MICAL3, MLLT10, MOAP1, MPHOSPH8, MPP2, MPP3, MPZL1, MRPL40, MRPL42, MRPL49, MRPS16, MRTFB, MS4A1, MSH2, MSL3, MTMR4, MTOR, MTURN, MUC3B, MYCBP, MYH10, MYH9, MYL10, MYL9, MYO3B, MZT1, NAP1L1, NCOA3, NCOA4, NDUFA7, NDUFA9, NDUFS4, NDUFS8, NEDD4L, NELFB, NEURL1B, NFATC4, NFKB2, NHSL3, NINJ2, NIPBL, NIPSNAP3A, NKD1, NLGN4X, NNT, NOP16, NOS1, NOX4, NPBWR1, NPY, NR1D2, NR2F2, NRBF2, NRIP1, NRIP3, NUDT14, NUDT6, NUP37, NUP58, NXT2, OAS2, ODAD3, OLFML2B, OPRK1, OR2W1, OR4C46, OR52I2, OR7E24, ORAI1, ORC5, OSR2, OVGP1, P3H1, P4HA2, PAIP1, PALLD, PAN2, PANK4, PAQR5, PAX2, PAX5, PCOLCE, PCSK5, PDGFA, PDGFC, PDGFD, PDIA4, PDK2, PDXDC1, PGM1, PHKG1, PHTF2, PIK3C3, PIK3CG, PIKFYVE, PIN1, PITPNM3, PITX1, PIWIL2, PKNOX1, PLAT, PLCB2, PLIN3, PLPP2, PLXDC2, PLXNA2, PMEL, PMP22, PMPCA, PNKD, PNMA2, POLE, POLE3, POLR2D, POLR3D, PPIF, PPP1R12A, PPP1R12B, PPP1R15A, PPP1R7, PPP4R2, PRDX4, PREX1, PRKAR1B, PRKCA, PRKCH, PRKCZ, PRLHR, PRNP, PROCR, PRRC2A, PRSS3, PSD3, PSMA1, PSMC1, PSMD2, PSMD3, PSME3, PSMF1, PTGDR, PTGFRN, PTPN12, PUF60, PXN, RAB15, RAB5C, RAB6A, RAD51, RAD51AP1, RANBP2, RANGAP1, RAPGEFL1, RARRES1, RASAL1, RBM5, RBM6, RBMS3, REEP1, REG3A, RELB, RETSAT, REXO2, REXO4, RFX1, RGL1, RGN, RGS2, RICTOR, RNF128, RNFT1, RORA, RPF1, RPL7, RPL9, RPP25, RPS25, RPSA, RPTN, RRAD, RRP8, RTP2, S100A3, S100A6, SAMD4A, SBNO1, SCARB2, SCIN, SDHC, SEC22C, SEC23A, SELENOP, SEMA3B, SEPTIN2, SERP1, SERPINB2, SERPINB5, SERPINI1, SETD2, SFI1, SFTPD, SGK1, SH2D1A, SH3BGR, SH3BGRL, SH3BGRL3, SH3GL2, SH3GL3, SHC1, SHISA5, SHQ1, SIN3A, SIRAL2, SIX1, SLAMF6, SLC15A4, SLC16A4, SLC16A9, SLC18A2, SLC19A2, SLC25A10, SLC27A4, SLC27A5, SLC29A1, SLC2A1, SLC41A2, SLC44A2, SLC4A3, SLC4A4, SLC52A2, SLC5A7, SLC6A16, SLC7A1, SLC7A5, SLITRK1, SLITRK6, SLPI, SMAD2, SMG5, SMYD4, SNAI2, SNRK, SNRPD1, SNRPG, SNX19, SNX5, SOX3, SOX5, SP3, SPP2, SPRED2, SPSB1, SPSB3, SPTBN1, SQSTM1, SRD5A1, SRSF10, SRXN1, ST3GAL1, ST6GAL1, STK24, STRBP, STX1A, SUGP2, SULT1A1, SUSD3, SVIL, SYCP2, TAGLN, TAGLN2, TANC1, TAOK1, TARDBP, TBC1D16, TBC1D30, TBL1XR1, TCERG1, TCF19, TCF4, TCF7L2, TCHH, TES, TF, TFAM, TFAP2C, TFF3, TFPI, TFRC, TGFB2, TGFBR2, TGOLN2, THAP11, THBS2, THOC7, THRAP3, TIA1, TIPE1, TK1, TLK2, TMED9, TMEM107, TMEM109, TMEM131L, TMEM135, TNFRSF10B, TNFRSF11A, TNFRSF11B, TNFRSF9, TNFSF15, TOM1L1, TOMM70, TONSL, TP53I3, TP53INP1, TPBG, TPD52, TRABD2A, TRIM2, TRIM27, TRIM44, TRIO, TRIP13, TRPC7, TRPM3, TRPV2, TSC22D3, TSHR, TSLP, TSPYL2, TST, TTLL3, TTYH1, TUBA3D, TUBB3, TUBB4B, TUBG1, TUT7, TWIST2, TXNIP, TYMP, UBALD1, UBC, UBE2C, UBE2G1, UBL5, UGT2B7, UMODL1, UNG, UPF1, URAD, VAC14, VAMP7, VAV3, VCAM1, VSNL1, WAC, WASF2, WBP1L, WDR12, WNK4, WNT5A, WT1, WTAP, XRCC5, YBX2, YTHDC1, ZBTB1, ZBTB48, ZC3H11A, ZC3HAV1L, ZFP36L1, ZG16B, ZIC1, ZMYND8, ZNF189, ZNF281, ZNF3, ZNF44, ZNF589, ZNF710, ZNF76, ZNF91, ZZEF1

Column: 1476-4598-12-70-S6.xlsx-c2_all_v3_1_symbols_7ARACNE_FAe-Unnamed_135
Genes (771): ABCC1, ACBD4, ACHE, ACOT7, ACP6, ADAM28, ADGRA3, ADGRB2, ADGRL1, ADH1A, ADO, AEBP2, AFP, AGTRAP, AHNAK2, AIMP2, AKAP13, AKAP8, ALAS1, ALDH2, ALK, ALOX15, AMD1, AMPD2, ANLN, APOA4, APOLD1, APP, APPL2, ARG1, ARL4C, ARMCX2, ARRB1, ARRDC4, ART3, ART4, ASAP3, ASB8, ASF1A, ASMTL, ASPA, ATP1A1, ATP1A3, ATP5F1C, ATP5F1E, ATP6V0D1, ATP6V0E2, ATP6V1B2, ATP6V1D, AZIN1, B3GNT2, BAD, BAG1, BAG2, BCAT2, BCKDHA, BCL2, BCL2L1, BMP7, BRCA1, BSN, BTN3A1, C11orf96, C1GALT1C1, C1QBP, C1R, C2CD5, C3, C3AR1, C8B, CA13, CACNA1I, CALU, CAMP, CANT1, CAP1, CAPN1, CAPN7, CAPRIN1, CASC3, CASP10, CASQ1, CAV1, CAV2, CBX1, CCAR2, CCDC89, CCHCR1, CCL3L1, CCNA1, CCNE2, CCNF, CCNG1, CCR5, CD200, CD44, CD55, CD74, CD79A, CD86, CDC23, CDC26, CDC42EP5, CDC6, CDC73, CDH1, CDH11, CDK1, CDK20, CDK7, CDKN1A, CDR2, CEP112, CHML, CISH, CLASRP, CLCN2, CLCN3, CLDN8, CLDN9, CLEC2B, CLK1, CMYA5, CNN3, CNOT3, CNOT4, CNP, COASY, COL12A1, COL18A1, COL4A2, COPS5, COPS9, COX11, CPM, CPNE8, CPSF7, CPVL, CREB3L2, CRIP2, CRIPT, CRP, CSPG4, CST5, CTBP2, CTH, CTSH, CTSZ, CXCL10, CXCL2, CXCL5, CXCL8, CXXC4, CYB5A, CYBA, CYBB, CYFIP2, CYP2C9, CYP4A22, CYP4F2, DARS1, DCTN1, DDO, DDOST, DEFB105B, DICER1, DIO3, DIPK1B, DKC1, DKK3, DLGAP5, DMPK, DMTF1, DNAJB14, DNAJB9, DPP3, DPYSL4, DUSP6, DUSP9, DUT, E2F2, ECI1, EEF1A2, EGF, EGFL6, EGLN3, EGR1, EIF1AX, EIF2B4, EIF2S1, EIF2S3, EIF3K, EIF3M, EIF4E, EIF4EBP1, ELMOD2, ELOB, ELOVL5, EMP2, EMP3, ENAH, ENG, EPHX1, EREG, ERGIC1, ESF1, ETFDH, EVI2A, EXD1, EZH2, EZR, F11, F11R, F3, FABP3, FADD, FAM216A, FAM221A, FAM50B, FANCA, FANCD2, FANCG, FARSA, FASN, FAT4, FAU, FBXL6, FBXO32, FBXO41, FDPS, FGF13, FGF14, FHOD1, FHOD3, FKBP1B, FKBP9, FLACC1, FLNB, FN1, FOSB, FOSL2, FOXC1, FOXN3, FOXN4, FST, FTO, FUT3, FYB1, FYTTD1, FZD10, GABBR1, GADD45B, GANAB, GAPDH, GAS2L3, GAS6, GBP2, GBP4, GCH1, GDA, GFM1, GFOD1, GID8, GINS2, GJB4, GJC1, GJD3, GLA, GMNN, GNAI1, GNAI3, GNAT1, GNG3, GNG8, GORAB, GORASP1, GP1BA, GPAT4, GPI, GPN1, GPR161, GPRC5B, GPSM2, GRIK5, GRSF1, GSTA3, GTF3C2, H1-4, H2AC13, H2AC4, H2BC13, HACD2, HAUS2, HBP1, HDAC6, HECTD1, HEXB, HGSNAT, HIGD1A, HIVEP2, HLA-B, HLA-DMB, HLA-DRB4, HM13, HMMR, HNRNPR, HOXA1, HOXB5, HOXB6, HPGDS, HPRT1, HPSE, HS3ST1, HSD3B1, HSP90AA1, HSPB1, HTR4, ICAM1, IER3, IGF1, IGF2BP3, IGFBP4, IGFBP5, IL10RB, IL24, IL33, INPP4B, INPP5J, IPO7, IRGM, IRS2, IRS4, ISY1, ITGA4, ITGB5, IVL, JAK3, JUNB, KANK2, KANSL1L, KBTBD11, KCNC2, KCND3, KCNH2, KCNJ4, KCTD15, KDM5D, KEL, KIF21A, KIF2C, KIZ, KLF5, KLF9, KLRD1, KPNA2, KRTAP19-5, LAMC1, LAMC2, LAPTM5, LAYN, LDHB, LGR6, LMF1, LMNB1, LNX2, LONRF3, LOXL4, LPAR1, LPCAT1, LPCAT3, LPCAT4, LRATD2, LRCH1, LRP10, LRP11, LRP2BP, LRR1, LRWD1, LSM4, LSR, LTO1, LYZL4, LZTS2, MAGEA1, MAGEA11, MAN1A1, MANSC1, MAP2K6, MAP3K19, MAP7D2, MAPK1, MAPK7, MARCKS, MCCC2, MCL1, MCM10, MCM3, MCM5, MCM6, MDK, ME1, MERTK, METTL6, MFSD2A, MINK1, MINPP1, MLPH, MMD, MME, MN1, MOBP, MORC1, MORC3, MPG, MRAS, MRGPRF, MRPL12, MRPL50, MRPS18B, MS4A3, MSH4, MSH6, MST1R, MT1HL1, MTMR3, MUC1, MXI1, MYLK2, MYO10, MYOF, MYOM1, MYRIP, NAALAD2, NACC2, NALCN, NAMPT, NAP1L2, NCK1, NDUFA6, NDUFA8, NDUFB3, NECAB1, NEDD9, NEK1, NFE2L3, NFKBIZ, NFYA, NIFK, NIP7, NKX2-5, NLE1, NMUR2, NOB1, NOL4L, NOS3, NPBWR2, NR0B2, NR2F2, NRARP, NRAS, NRIP1, NT5E, NTHL1, NUDT7, NUP155, NVL, OAS1, OAT, ODF2, OGT, OR2T1, OR4C6, OR51E1, OSBPL11, OSMR, OVOL2, P2RY8, P3H3, PABPC4, PAICS, PAK1IP1, PARD3, PARM1, PARP1, PARP12, PARP6, PCDH20, PCDH7, PCDHGA9, PCM1, PCYT2, PDCD5, PDE4B, PDGFRL, PDHX, PDP1, PDSS1, PDXK, PEF1, PEPD, PEX12, PFN2, PGAP4, PGD, PGGHG, PHACTR2, PHB1, PHB2, PHKG2, PHOX2B, PIAS1, PIH1D1, PIK3R1, PIK3R6, PIM1, PIMREG, PIP5K1A, PKP1, PLP2, PLPP2, PLXNB1, PMEPA1, POLD4, POLE, POLE4, POLR2K, POU3F1, PPAT, PPIB, PPL, PPM1D, PPP1CC, PPP1R16B, PPT1, PRC1, PREP, PRKCD, PRKD1, PRKD3, PRMT7, PRPH2, PRUNE2, PSMB5, PSMC2, PSMD3, PSMD4, PSME3, PSPH, PTAFR, PTBP3, PTEN, PTER, PTGDR2, PTGDS, PTHLH, PTPN1, PTPN18, PTPN7, PTPRF, PTPRK, QPCT, RAB11FIP1, RAB11FIP2, RAB33A, RAB9A, RABEP1, RABGAP1, RABGGTB, RAC2, RAE1, RANGAP1, RAP2A, RB1, RBBP6, RBMS1, RBMX, RBPJ, RCCD1, RESF1, REXO1, RFC1, RHOC, RICTOR, RIGI, RINT1, RNF17, RNF20, RPA3, RPL13A, RPL18, RPL21, RPL37A, RPL3L, RPL7A, RPS21, RPS6KA1, RREB1, RRP9, RSPO2, RUBCN, RXFP1, S100A7, S100P, SAPCD1, SARNP, SCML2, SCRG1, SDF2L1, SEC24D, SELENOP, SEMA3C, SEPTIN10, SERINC3, SERPINA1, SERPINB8, SFI1, SHQ1, SHROOM3, SIK1, SIRPA, SIT1, SKIL, SKP1, SKP2, SLBP, SLC12A3, SLC16A11, SLC16A2, SLC17A1, SLC1A1, SLC1A4, SLC25A37, SLC29A2, SLC2A3, SLC39A4, SLC40A1, SLC44A2, SLC6A4, SLC9A8, SLFN13, SLPI, SMAD3, SMARCD2, SMC4, SMPDL3A, SNRPA, SNRPD1, SNX12, SNX17, SNX21, SOCS4, SOD2, SOD3, SORCS2, SOX17, SPAG5, SPARC, SPATA13, SPC24, SPINT1, SPNS3, SPRR1A, SS18, ST3GAL2, ST3GAL5, ST7L, STAM, STAT1, STIL, STK17A, STXBP2, SUCLG1, SUGP1, SUMF1, SYBU, SYTL2, TACSTD2, TAF7, TANC1, TANK, TARBP2, TARP, TAX1BP3, TBCA, TBCEL, TEX264, TFAP2B, TFDP2, THBS1, TIAM2, TIMM17B, TIMP1, TIMP3, TINAG, TJP1, TK1, TLE5, TMC8, TMEM131, TMEM150C, TMEM214, TMEM248, TMEM255A, TMEM51, TMPRSS15, TNC, TNFAIP3, TNFRSF11B, TNFRSF1A, TNP2, TNS1, TP53, TPD52L2, TPP1, TRA2B, TRAF1, TREX1, TRIB2, TRIM21, TRIM25, TRIM27, TRIM29, TRIM6, TRMT10A, TRNAU1AP, TRPS1, TSEN54, TSPAN8, TTC9, TUBA4A, TUBB6, TUBD1, TYK2, UBE2L3, UBE2M, UBE2V1, UBTD2, UGT2B15, UNC119, UPB1, UPF2, USP9X, UTF1, UVRAG, VAMP1, VAT1, VCL, VPS13C, VPS54, VSIG4, VSIR, VSX2, WNT2B, XPC, XPNPEP1, YBX3, YKT6, ZC3H15, ZDHHC19, ZFAND2A, ZFP36, ZHX2, ZIC2, ZNF222, ZNF362, ZNF571, ZNF629, ZNF652, ZNF683, ZNHIT3, ZWILCH

Column: 1476-4598-12-70-S6.xlsx-c2_all_v3_1_symbols_7ARACNE_FAe-Unnamed_136
Genes (771): ABAT, ABCA2, ACOT9, ACOX2, ACRBP, ACSF2, ACSL4, ADGRD1, ADIRF, ADRA1B, ADRA1D, AGPAT2, AGPS, AHI1, AK2, AK4, AK5, AKR1B1, ALDH3A1, ALDH3A2, ALS2CL, AMPD1, ANGPT1, ANGPT2, ANGPTL2, ANK2, ANP32E, APBA1, APLP2, APOBEC3G, APOD, APPBP2, ARG1, ARGLU1, ARHGAP11B, ARHGAP26, ARL10, ARMC1, ARRDC3, ARX, ASAP1, ASB2, ASPM, ASS1, ATF4, ATP1A1, ATP2B1, ATP5ME, ATP5PO, ATP6V1C1, ATXN10, AUH, AVPI1, AZU1, B3GAT3, BAG2, BAG4, BARD1, BCL2, BCL6, BDH2, BEX1, BICD1, BID, BMP7, BRMS1, BUB1, C19orf12, C1QBP, C1R, C1orf115, C4BPA, C6orf132, C6orf136, CA10, CA4, CAB39, CABLES1, CACNA1F, CALB2, CAP1, CAPN6, CAPZA1, CAPZB, CASP4, CAV1, CAVIN1, CBFA2T3, CBX3, CCDC69, CCDC85B, CCDC87, CCL4, CCN2, CCNG1, CCR2, CCT5, CCT7, CD180, CD40, CD44, CD82, CDC20, CDC23, CDC6, CDCA7L, CDCA8, CDH12, CDH2, CDK1, CDK14, CEACAM1, CEBPZ, CELSR2, CENPF, CENPN, CEP170, CEP170B, CES2, CFAP97, CHAF1A, CHCHD10, CHD1L, CHD2, CHGA, CHML, CHMP1A, CHN1, CKAP5, CLASP1, CLCA2, CLCN2, CLDN11, CLIC4, CLTC, CMAS, CMTM7, CNNM1, CNTF, COL13A1, COL4A1, COL4A2, COL4A5, COL6A2, COL8A1, COMMD10, COPB1, COQ9, COX15, CPAP, CPE, CPEB3, CPNE9, CRABP2, CRACDL, CREM, CRYAB, CSPP1, CSTB, CSTF3, CTR9, CTSC, CTSF, CTSV, CUX2, CX3CR1, CXCL12, CXCL14, CXCR3, CXCR4, CYB5A, CYB5R2, CYLD, CYP1B1, CYP27B1, CYP2F1, DAG1, DDO, DDX3X, DDX46, DDX50, DEPP1, DESI2, DET1, DHFR, DHX8, DIP2B, DKC1, DKK3, DMAC2L, DNAJB4, DNAJB5, DNAJC5, DNALI1, DOCK11, DOCK2, DOCK4, DOCK9, DSP, DSTYK, DUSP1, DYNLL1, DYNLT1, EAF1, EBF3, ECHDC2, EDF1, EDN2, EFNA2, EFNA5, EIF3E, EIF4G1, EIF5A2, ELANE, ELF1, ELOA, ELOC, ELOVL7, ENDOD1, ENTPD7, ENTR1, EPC2, EPHA4, EPO, ERF, ERG, ERMP1, ESPL1, ETFA, ETV1, EXTL3, F7, FAM131A, FAM174A, FAM216A, FASN, FBLN1, FBLN2, FBXO32, FCGR2B, FDXR, FECH, FERMT1, FGD6, FGF17, FGFR4, FGL2, FKBP2, FLII, FMO2, FMOD, FOLR1, FOLR3, FOXC1, FOXF2, FRRS1, FUCA1, FXR1, FXR2, FYB1, FYN, FZD4, FZD5, G3BP1, GAP43, GAR1, GARIN3, GATAD2A, GATD3, GBE1, GC, GCLC, GDA, GDPD3, GEM, GEMIN2, GGT1, GH1, GHITM, GJB2, GLI2, GNAI2, GNG4, GNL2, GNPNAT1, GORASP2, GP1BB, GP5, GPAM, GPC3, GPR65, GRB10, GRB14, GREM1, GRINA, GRWD1, GSE1, GSPT1, GSTT1, GSTT4, GUCY2D, GZMH, H4C14, HACD4, HBG2, HCN4, HELLS, HERC3, HES1, HESX1, HEXIM2, HIF1A, HK2, HLA-DOA, HMGA2, HMGB1, HMGB2, HMGB3, HMGCS1, HMGN3, HMGN5, HMGXB4, HOMER2, HOMER3, HOXA3, HOXB13, HOXC9, HOXD9, HPSE, HS6ST1, HSPA6, HSPA9, HTR5A, HVCN1, IARS1, ICAM2, IFI16, IFI44, IFI6, IFITM2, IGF2R, IGFBP7, IL1RAP, IL2RA, IMP3, INCENP, INS, INSM1, INSR, IPO8, IQGAP2, IRAG2, ISCA1, ISG15, ITGA6, ITGB2, ITGB7, ITK, ITM2A, IVNS1ABP, JAG1, JPH2, JPT1, JUN, KATNAL2, KATNB1, KAZN, KCNA1, KCNF1, KCNH1, KCNH8, KCNJ2, KDM4B, KDM6A, KIF11, KIF5A, KLF13, KLF2, KLF7, KLF9, KLHL24, KMO, KPNA3, KPNA6, KRABD3, KRT5, KYAT1, KYNU, LAMP2, LEF1, LGALS3, LGALS9, LHPP, LIF, LOXL1, LRCH1, LRIG1, LRP1, LRRTM3, LTA, LTB, LUM, LYAR, MAB21L2, MAEA, MALL, MAN2A2, MAP3K8, MAP4K4, MAPK3, MAPK8, MAPT, MBLAC2, MCM10, MCM7, MCTS1, MDM2, MED10, MEIS2, MELK, MFAP2, MGARP, MGST1, MIA3, MID1IP1, MIEF1, MLLT3, MMP1, MPZL1, MRPS14, MRS2, MT1A, MTHFD1L, MTNAP1, MUS81, MYBL2, MYCN, MYH14, MYL7, MYNN, MYOCD, MYOD1, NAP1L3, NAT1, NDUFAB1, NDUFB1, NDUFB6, NECAP1, NEDD8, NELFE, NHERF1, NICOL1, NKX3-1, NME1-NME2, NMRK1, NOL6, NOTCH3, NR3C1, NRCAM, NREP, NRSN1, NSG1, NSMCE2, NT5C, NUP37, NUP85, NUP93, NUPR1, NUTF2, NVL, NXPH4, NXT1, OGFOD3, OGFRL1, OGT, OR10A5, OR2H1, OR7C1, OSMR, PA2G4, PAH, PAK6, PAPSS1, PARVA, PAWR, PAX8, PBXIP1, PCBP2, PCGF5, PCK2, PCNA, PCSK5, PCSK6, PDE4B, PDE4DIP, PDGFA, PDK4, PDLIM1, PDLIM5, PDS5A, PDS5B, PDSS2, PDXDC1, PEX11G, PHF10, PHLDA2, PHLDB2, PI3, PICK1, PIGT, PIK3C3, PIK3CA, PIK3R1, PKIA, PKLR, PLA2G2D, PLA2R1, PLAUR, PLCL1, PLEC, PLEKHF2, PLK4, PLS3, PLXNB3, PNN, PNP, PNPLA2, POLD1, POLE2, POLR1H, PPARG, PPAT, PPBP, PPIL1, PPM1M, PPP1R27, PPP2CB, PPRC1, PRDX2, PREB, PRG4, PRKACB, PRKCE, PRMT2, PROC, PRPF4, PRSS23, PRXL2B, PSG11, PSMA7, PSMC3, PSMD4, PSMD5, PSMD6, PTEN, PTGER1, PTH1R, PTN, PTPDC1, PTPN13, PTTG1, PXDN, PYY, RAB27A, RAB36, RAB3GAP1, RAB5A, RAB8B, RAC2, RACGAP1, RAD21, RAG2, RAI14, RALA, RAPGEF6, RASL10A, RBBP6, RBM14, RCHY1, RDM1, RELN, RETREG1, RFC2, RFC3, RGL1, RGS20, RGS7BP, RHBDD3, RIMS3, RIN2, RIOK3, RNASE4, RNF128, RNF144A, RNF145, RNF19B, RNF213, RORA, RPAIN, RPL10A, RPL22, RPL5, RPL8, RPS14, RPS6KA2, RPS6KA5, RRAGA, RRAGD, RRM1, RSPO2, S100A11, S1PR4, SAMSN1, SBNO1, SBSPON, SCN3B, SDC1, SEC23IP, SEL1L, SELP, SELPLG, SEMA3C, SERBP1, SERPINA3, SERPINB1, SERPINE1, SGCD, SGMS1, SGPL1, SH2D1A, SH3BP4, SH3KBP1, SHANK3, SHC3, SIAH2, SIK3, SKIC3, SKIL, SKP2, SLC10A1, SLC18A2, SLC1A4, SLC1A5, SLC20A1, SLC25A36, SLC25A4, SLC27A5, SLC37A3, SLC60A2, SLC6A6, SLCO1B3, SLCO3A1, SLPI, SLURP1, SMAD4, SMARCD1, SMC2, SMPDL3A, SMPDL3B, SNAPC2, SNRPE, SNRPG, SNRPN, SNX12, SOD2, SORBS3, SOS1, SOX17, SOX9, SPTBN1, SPTBN2, SRSF1, SRSF7, SSBP2, STARD3, STK40, STX7, SUCLG2, SYNGR2, SYT11, TANGO6, TCF4, TCF7, TCP1, TERF2, TEX2, TFAP2A, TGFB2, TGFB3, TGFBR1, TGFBR3, THEMIS2, TIMP4, TLE1, TLE4, TLN1, TMBIM6, TMEM63A, TMEM9B, TMPRSS6, TNFRSF21, TNIP2, TOLLIP, TOMM20, TOP2A, TPGS2, TPI1, TPM1, TRAF3, TRAF4, TREX1, TRIB2, TRIB3, TRMT61A, TSGA10, TSPAN31, TSPAN8, TSPYL5, TTBK2, TTC3, TTC9, TTF2, TTK, TUBA1A, TUBA1B, TUBA3C, TXNL4A, UBD, UBE2G2, UBXN2B, UCHL5, ULK1, UNC5C, UQCR11, UQCRQ, UROD, USH2A, USP51, UTP6, VAMP4, VDR, VEGFA, VIPR1, VPS37A, WDR41, WDR75, WIF1, WWP2, XAF1, XPO1, YBX3, YES1, ZBTB11, ZBTB3, ZDHHC17, ZFP36, ZFYVE21, ZIK1, ZNF217, ZNF229, ZNF248, ZNF281, ZNF384, ZNF395, ZNF529, ZNF560, ZNF580, ZNF638, ZNF704, ZNF93, ZSCAN12

Column: 1476-4598-12-70-S6.xlsx-c2_all_v3_1_symbols_7ARACNE_FAe-Unnamed_137
Genes (761): A4GALT, AAMDC, ABCA1, ABCA5, ABCB8, ABHD11, ABHD14A, ABRACL, ACKR3, ACOD1, ACOX1, ACSL1, ACTA1, ACTR1B, ADAM19, ADAM20, ADH1B, ADORA2A, ADRA1A, ADRA1B, ADSL, AEN, AGPAT3, AHCTF1, AHCY, AK2, AK4, AK5, AKAP5, AKAP7, ALCAM, ALDH3A1, ALDH4A1, ALDOB, ALOX5AP, AMD1, AMIGO2, AMMECR1, ANGPTL4, ANK2, ANK3, ANKRD50, ANO8, ANPEP, AP2A1, AP3D1, APOE, APOL6, APPBP2, AQP9, ARF5, ARHGAP29, ARID2, ARIH2, ARMCX2, ARPC3, ARPC4, ARPC5, ARSJ, ATAD2, ATF5, ATG5, ATM, ATP11A, ATP2B1, ATP6V0A2, ATP6V1B2, ATP6V1D, ATP8A1, AURKB, AVIL, B3GALNT1, B3GAT3, BAG3, BAK1, BCL11B, BEX3, BIRC5, BIRC6, BLMH, BLTP1, BMP2K, BORA, BRCA2, BTLA, BUB1, BUB1B, C11orf86, C11orf87, C1R, C2, C3, C3orf52, C4A, C7, CACNA1S, CAMK1, CAP2, CARD14, CASP6, CAV2, CBX4, CCDC138, CCL27, CCL3, CCL5, CCND1, CCNE1, CCR1, CCSER2, CD151, CD44, CD74, CD79B, CD81, CD93, CDC25A, CDC42BPA, CDC42EP3, CDC6, CDCA8, CDH11, CDH19, CDH8, CDK1, CDK7, CDR2, CEBPB, CENPA, CENPU, CEP55, CFLAR, CHI3L2, CHMP4B, CHST1, CHST6, CIAPIN1, CIDEA, CISH, CITED4, CLEC3B, CLEC4E, CLIC1, CLIP3, CLPP, CLU, CLUL1, CMAS, CNP, CNTFR, CNTN1, COBLL1, COL1A1, COL4A1, COX8A, CPEB2, CPN2, CPSF4L, CPXM2, CRABP2, CRIPT, CSNK2A2, CSPG5, CSRP2, CTNNA3, CTPS1, CXCL12, CYB5D2, CYP11B1, CYP1A1, CYP2A6, CYP2S1, CYP3A4, CYP3A43, DAB2, DBN1, DDX1, DEK, DEPDC1, DGAT2, DHCR7, DHX38, DIAPH2, DIO1, DKC1, DKK1, DLG4, DMXL2, DNAAF1, DNAH2, DNAJC10, DNAJC24, DNASE2, DOCK5, DOK5, DPP3, DSP, DUSP5, DYNLT1, ECHS1, EFNB2, EGFR, EHD1, EIF2AK2, EIF4E, ELOC, ELP6, EMC4, EMG1, ENPP2, EPAS1, EPRS1, EPS8, ERFE, EVL, EWSR1, EXOC6B, EXPH5, F11R, FADS1, FAM107B, FAM110B, FAM153A, FAM222A, FASTK, FAT4, FBXL2, FBXO22, FBXW7, FEN1, FGF16, FGF6, FGFR1, FIGN, FJX1, FLG, FLNB, FLT1, FMO1, FMR1, FN1, FOXF1, FOXK2, FRMD3, FSCN1, FTH1, FTO, FZD7, FZR1, G3BP1, GALNT3, GBA1, GBA2, GCDH, GCLC, GDF15, GDPD5, GEMIN5, GFPT1, GGCX, GIMAP5, GJA4, GLA, GLCCI1, GLIPR1L2, GMCL1, GMEB1, GNAQ, GNAS, GNG12, GNG5, GNRHR, GP5, GP6, GPAM, GPD1, GPLD1, GRIK2, GRM7, GTF2A1L, GUCY1B1, H1-0, H2AC6, H2AJ, HAAO, HAUS6, HBS1L, HCFC1, HCN2, HDLBP, HECA, HEXA, HID1, HIKESHI, HIP1, HLTF, HMGCS1, HMMR, HOXC11, HRG, HSD17B12, HSP90AA1, HSPA4, HSPA6, HSPB1, HTR6, HTRA2, HUNK, HUWE1, ID2, IFI16, IFNGR1, IFNGR2, IFT20, IFT57, IGF2BP3, IGFBP5, IGFBP6, IL10RB, IL13RA1, IL18BP, IL1RN, IL6R, INHBA, INHBB, INO80D, INSM1, IRAG2, IRAK4, IRX3, ISG15, ISOC1, ITGB5, ITGBL1, ITPKA, IVNS1ABP, JAM3, JUNB, KCNG1, KCNK2, KCNN3, KDM1A, KDM1B, KIF11, KIF1A, KIF20A, KISS1, KLF3, KLF6, KLF7, KLK10, KLKB1, KPNA2, KPNA4, KRT10, KRT18, KRT71, L3MBTL1, LAMA5, LARS1, LDLR, LHFPL6, LHPP, LHX3, LILRA4, LIN28A, LIPG, LITAF, LMNTD1, LOXL1, LPAR1, LRCH3, LRIF1, LSM10, LSM14A, LSS, LTBP1, LTF, LUC7L3, LUM, LXN, M6PR, MADD, MAFF, MAP2K3, MAP3K3, MAPK11, MAPKAPK2, MARCHF4, MARCHF5, MARCHF8, MARCKSL1, MBD4, MCF2L, MCM6, MCOLN2, MED13L, MED18, MED25, MEF2C, MGP, MGST1, MITF, MLKL, MMP16, MMP28, MOG, MOV10L1, MRPL33, MRPL35, MRPL36, MRPS26, MRPS28, MRPS35, MSX1, MT1E, MT1G, MT1X, MTRF1L, MX2, MYBL2, MYC, MYO15B, MYO1A, NAPRT, NARS2, NCAPH, NCBP3, NCKAP1, NCOA4, NDC80, NDRG4, NDUFA6, NDUFS1, NDUFS3, NDUFV3, NEB, NELL1, NELL2, NEUROG1, NEXN, NFATC2IP, NFKBIZ, NGF, NHERF1, NKD2, NLRC4, NOMO1, NOP14, NOP58, NPC1, NR1D2, NR3C1, NR5A2, NRG1, NRP2, NTM, NUDT17, NUP107, NUP214, NUP85, OCRL, ODC1, OGG1, OGT, OLR1, OR1L3, OR2AG1, OR4S2, ORC6, OSMR, OXCT1, P2RX6, PAPOLA, PAPSS2, PARP1, PARP8, PATZ1, PAWR, PBLD, PBX2, PBX3, PCCB, PCOLCE2, PDE4A, PDGFC, PDIA5, PDLIM5, PDYN, PDZK1IP1, PEDS1-UBE2V1, PERP, PFAS, PFN1, PGF, PGK1, PHACTR4, PHF2, PHF8, PICK1, PIK3CB, PIK3R2, PIK3R4, PIK3R5, PINK1, PIP5K1B, PITPNA, PKM, PLA2G2E, PLEK2, PLEKHO1, PLK4, PLPP1, PNCK, PNO1, POLD2, POLH, POLR1B, POLR3D, PON2, POP1, PPARG, PPIA, PPIF, PPM1F, PPP1R10, PPP1R7, PPP2CA, PRDX5, PRKACB, PRKAR2A, PRKCH, PRLHR, PROM1, PRPF39, PRSS22, PSMC4, PSMD12, PSMD2, PSMD5, PTGDR2, PTGES, PTGFR, PTGS1, PTK7, PTPN21, PTPRM, PTX3, PVALB, QPRT, QSOX2, QTRT1, RAB5C, RAB8A, RAD17, RANBP17, RANBP6, RANGRF, RAPGEF3, RB1, RBBP4, RBBP7, RBKS, RBM3, RBM47, RCOR1, RDH12, RER1, RFC3, RFTN1, RFX5, RGL4, RHOH, RIMBP3, RIMOC1, RIN2, RIPK4, RIT1, RNASEH2A, RNF122, RNF144B, RNF38, RNFT2, RORA, RPL14, RPL18, RPL9, RPS27, RPS27A, RPS6KA3, RRM2, RRP1B, RTN1, RUNX3, SAR1A, SATB1, SCAMP1, SCG5, SCGN, SCRN1, SELE, SEMA3A, SEMA3C, SEMA4F, SERPINA1, SERPINB8, SERPINB9, SERPINE2, SETD5, SF3B1, SF3B3, SFPQ, SFTPA2, SGK3, SGPL1, SH3GLB1, SH3YL1, SHH, SHISA8, SHISAL1, SKA2, SLAMF8, SLC12A1, SLC12A2, SLC17A7, SLC1A6, SLC27A6, SLC28A3, SLC30A8, SLC39A14, SLC3A2, SLC40A1, SLC60A1, SLC6A15, SLC7A6, SLCO3A1, SLITRK4, SLURP1, SMAD7, SMARCA2, SMC3, SMIM8, SMNDC1, SNRNP70, SNTA1, SNX12, SOCS3, SON, SORL1, SOX6, SP3, SPAG1, SPTBN1, SQLE, SRSF11, SRSF4, SSBP2, SST, SSU72, ST3GAL3, ST8SIA1, STAB2, STK36, STX12, SUCLG1, SULT2B1, SUPT16H, SYT14, SYTL2, TAB1, TACSTD2, TAF11, TASOR2, TBC1D15, TBC1D8B, TCERG1L, TCF15, TCF7, TCIRG1, TCL1A, TCOF1, TDO2, TEAD3, TERF1, TESK1, TFAM, TFPI2, TGM2, TH, THSD1, TIA1, TIMM23, TLE1, TLE4, TMED10, TMEM138, TMEM147, TMEM26, TMEM268, TMEM41A, TMEM54, TMEM62, TMEM87A, TMSB10, TMX1, TNFAIP6, TNFRSF10B, TNIP1, TNNT2, TNR, TOB1, TOE1, TOP3B, TPCN1, TPD52, TPI1, TPX2, TRADD, TREM2, TREX2, TRIM29, TRIM8, TSLIG3A, TUBB2A, U2AF1, U2AF2, UBE2C, UBE2L3, UBFD1, UBN2, UCP3, UGDH, USF2, USP20, UTP3, VAMP2, VAMP7, VDAC2, VEGFA, VGLL4, VMP1, WASL, WDR1, WDR12, WNT9A, XRCC2, YWHAH, YY1, ZBTB38, ZFP90, ZMYND8, ZNF133, ZNF287, ZNF367, ZNF454, ZNF468, ZNF738, ZNF853, ZNF862, ZNG1A, ZYX

Column: 1476-4598-12-70-S6.xlsx-c2_all_v3_1_symbols_7ARACNE_FAe-Unnamed_138
Genes (761): AAAS, AADAT, ABCD1, ACAA2, ACADM, ACOD1, ACSL5, ADCY4, ADD3, ADRA1A, ADRA1D, ADRA2A, AEBP1, AHSA1, AJUBA, AKR1C1, ALDH18A1, ALDH1A1, AMD1, AMOTL1, AMOTL2, ANAPC10, ANK2, ANPEP, AOAH, AOX1, APPL1, AQP11, AQR, ARGLU1, ARHGAP4, ARHGEF33, ARPC2, ASF1A, ASPN, ASTN2, ATAD3A, ATAT1, ATF3, ATG2B, ATIC, ATM, ATP1B1, ATP6V1G1, AXL, B3GALNT1, BACC1, BAMBI, BATF3, BAX, BAZ1A, BBLN, BCL2L11, BCOR, BEND6, BFSP1, BICC1, BICD1, BIRC5, BLMH, BRAF, BRD3OS, BTBD7, BTG2, BTN3A3, BUB1, BYSL, BZW2, C11orf71, C21orf91, C2CD4A, CACTIN, CALCR, CALCRL, CALML6, CAMK2B, CAMTA1, CARD10, CASKIN2, CASP1, CASQ2, CAST, CAT, CBFA2T3, CBX5, CCDC90B, CCL7, CCND1, CCNG2, CCNL1, CCPG1, CCT6B, CD1B, CD302, CD55, CD69, CD82, CDC25A, CDC25C, CDH6, CDK1, CDK13, CDPF1, CDS2, CENPA, CENPU, CES5A, CFAP107, CFAP36, CFTR, CHAC1, CHI3L1, CHMP4A, CHN1, CHRNA3, CHRNA5, CHRNB2, CIRBP, CLCN5, CLEC16A, CLMP, CLPB, CNIH2, CNN2, CNN3, CNP, CNPY2, COL1A1, COPS6, COPZ1, COX6C, COXFA4L3, CPD, CPN1, CRADD, CREG2, CRLF3, CSGALNACT1, CSRP1, CST6, CSTB, CTCF, CTDP1, CTNNAL1, CXCL17, CXCL6, CXCL8, CYBRD1, CYP27A1, CYP4F3, CYP4X1, DAB2, DAPK3, DAXX, DBP, DCAF1, DCTN3, DCUN1D4, DDAH1, DDX18, DDX3Y, DEFB1, DHRS2, DLL1, DNAH3, DNAJA1, DNAJB9, DNAJC1, DNAJC12, DPYSL2, DPYSL3, DRC7, DTL, DUSP6, DYRK3, ECM2, EEF1A1, EEF1B2, EGLN1, EGLN3, EIF3H, ELF1, ELK3, ELOVL6, EMC8, EMP3, EP400, EPAS1, EPB41L4B, EPHX2, EPM2AIP1, EPN3, EPSTI1, ERCC8, ERRFI1, EVX1, EXOSC10, EXOSC8, F3, F7, FAM110A, FAM114A1, FAM174B, FAM181B, FAM3A, FBXO21, FBXO5, FBXO6, FEN1, FERMT3, FERRY3, FEV, FGF10, FGFR4, FKBP4, FLI1, FN1, FNBP1L, FNDC11, FNDC3B, FOLH1, FOLR1, FOLR2, FOS, FOSB, FOXD1, FOXD4L4, FOXO1, FOXP1, FRMD6, FSTL1, FTH1, GABARAP, GABBR2, GABRE, GABRP, GALC, GALE, GALK2, GALNT11, GANAB, GBA2, GBA3, GBE1, GC, GCHFR, GCOM1, GINS3, GJA1, GLOD4, GMPS, GNAQ, GNB1, GNB4, GNG7, GNL1, GNL2, GNL3L, GNMT, GOLGA8A, GP9, GPC3, GPD2, GPR19, GPR88, GPT, GRAMD1A, GRN, GSDME, GSK3B, H1-2, H2AC16, H2AC19, H4C3, HABP2, HADH, HAUS5, HBEGF, HELLS, HEPH, HERC5, HLA-DQB1, HLA-F, HMGA2, HMMR, HMX1, HNRNPU, HOMER1, HOPX, HOXA10, HOXA13, HOXA5, HOXB13, HOXB2, HPCAL4, HSD17B4, HSP90AB1, HSPA2, HSPA4L, HTR2B, HTR2C, HTR7, HYOU1, ICOS, ID3, IDH3A, IDI1, IFI30, IFI35, IL15, IL16, IL1A, IL1R2, IL1RN, IL6, INPP1, ITGAL, ITGAV, ITGB3, ITIH2, ITPK1, IWS1, JAM3, JUN, KALRN, KBTBD6, KCNH1, KCNQ3, KCNRG, KDM5A, KHDC4, KIAA0930, KIF23, KIFC1, KIT, KLF9, KPNA2, KPNA5, KPNB1, KREMEN2, KRT23, KRT5, KRT8, LAMA1, LAMB1, LAMC2, LANCL2, LAPTM4B, LEMD1, LGALS12, LIMA1, LLGL2, LMLN, LPAR4, LPXN, LRP5, LRPPRC, LSM2, LSM5, LST1, LTBP1, LUC7L3, LY75, LY9, LY96, LYRM9, LYZ, MACROD1, MAGED1, MAN2A2, MAP1A, MAP3K7, MAP4K5, MAP9, MAPK13, MAPRE1, MAST4, MBNL1, MBNL2, MCCC2, MCL1, MCM3, ME1, MECOM, MED12, MEN1, METTL17, METTL9, MFHAS1, MGAT4A, MNAT1, MORC3, MPO, MRPL15, MRPS15, MRPS18B, MRPS22, MS4A3, MSLN, MTDH, MTERF2, MTRF1L, MUC19, MVP, MXI1, MYC, NAA25, NAA30, NACA, NADK, NAV1, NBAS, NBL1, NBN, NCLN, NCOA3, NCOA7, NCR1, NDUFB10, NDUFB4, NDUFS1, NDUFS2, NDUFV3, NEBL, NEMP1, NEURL2, NFIA, NFIC, NFKBIE, NFKBIZ, NME1, NOCT, NPAS1, NR2F2, NRAP, NRG4, NTAQ1, NTF4, NTRK3, NUCB1, NUDT5, NUFIP2, NUP214, NUP50, NUP54, NUP58, OAF, OCIAD1, OCLN, ODAM, OGA, OIP5, OLFM1, OLR1, OR1L1, OR6B2, PABPC1, PAG1, PAGE1, PANK2, PAPLN, PAPSS1, PAQR4, PARD6G, PARP4, PBK, PCDH12, PCOLCE, PCSK4, PDCD6, PDE4B, PDX1, PDZK1, PEX7, PGD, PGM3, PHACTR1, PHACTR2, PHLDA1, PIM1, PITPNA, PKM, PKMYT1, PLAAT4, PLAU, PLBD1, PLEKHA5, PLK1, PLXNA3, PLXND1, PMAIP1, PMEPA1, PML, POLE2, POLE3, POLG2, POLR2M, POLR3E, POR, PPDPF, PPFIA1, PPIF, PPM1H, PPM1L, PPP1R9A, PPP2CB, PPP2R5B, PRADC1, PRKCQ, PRKD3, PRKRIP1, PRNP, PROS1, PRR15, PRXL2A, PRXL2C, PSMC3, PSMC5, PSMD7, PSMD9, PTGER3, PTMA, PTP4A2, PTPRB, PXDN, PYCR3, QKI, QSER1, RAB10, RAB11FIP5, RAB1B, RAB29, RAB3D, RABAC1, RABGGTB, RACGAP1, RAMP1, RAMP3, RANBP17, RARA, RASAL2, RASGRP2, RASGRP3, RB1, RBFOX2, RBM18, RBM27, RBMS3, RBMY1A1, RECK, RELN, RFC4, RFX7, RGCC, RGS16, RGS2, RHOF, RILPL2, RIPK1, RNASEH2A, RNF113A, RNF115, RNF13, RNF39, RNH1, RPA3, RPL10, RPL15, RPP30, RPP40, RPS6KA3, RPS7, RRAS, RRAS2, RRM1, RRM2, RUFY3, S100A9, S100PBP, SAE1, SAMD11, SAMD9, SCFD1, SCLY, SCN2B, SCT, SCUBE3, SDC4, SDHB, SEC62, SELENBP1, SELENOP, SELP, SEMA7A, SERINC5, SERP1, SERPINE1, SH3GLB1, SHC2, SHFL, SHISA6, SHQ1, SIPA1, SIPA1L2, SKP1, SKP2, SLBP, SLC12A7, SLC1A1, SLC1A4, SLC1A7, SLC22A11, SLC22A2, SLC25A40, SLC49A4, SLC5A3, SLC6A13, SLCO4C1, SLIT3, SMC2, SMC6, SMPD1, SMU1, SMURF1, SNX2, SOX9, SPAG11B, SPATS2, SPCS1, SPO11, SPOCK3, SPP1, SPR, SPRED2, SQOR, SRARP, SRM, SRRT, SRSF6, SRXN1, STC1, STEAP4, STMN2, SUB1, SUCLA2, SULT2B1, SUSD4, SUSD6, SV2B, SYCE2, TAF6, TAGAP, TBC1D1, TBC1D2, TBL1XR1, TBPL2, TCEA1, TCEAL1, TCF12, TCF7L1, TCF7L2, TFB2M, TFF3, TGIF1, THUMPD2, TIAL1, TIMM17A, TIMP3, TINAGL1, TLE1, TLE5, TLK1, TLR2, TLR7, TMEM109, TMEM126B, TMEM158, TMEM161B, TMEM248, TMEM267, TMEM268, TMEM53, TMX4, TNF, TNFRSF17, TNFRSF1A, TNFRSF1B, TNFSF13, TNKS2, TOMM34, TOP2A, TOR3A, TOX3, TP53BP2, TP53INP2, TP73, TPD52, TPD52L2, TPGS2, TRA2A, TRAF5, TRAK1, TREM2, TRIM32, TRIM44, TRIM73, TRIM8, TRIO, TRPC1, TSEN34, TSPAN5, TSPAN6, TSPO, TST, TTK, TUBAL3, U2AF2, UBC, UBE2D3, UBQLN1, UCHL5, UHRF1, UNG, UPF3B, USF3, USP11, USP9X, UTP6, UTS2R, UTY, VAMP8, VEGFC, VEZF1, VPS37C, WAC, WBP2, WDFY4, WDR4, WNT10A, WTAP, XBP1, YPEL5, YWHAQ, YY1, ZBTB20, ZBTB37, ZBTB38, ZDHHC23, ZFP36, ZFYVE26, ZIC5, ZKSCAN8, ZMYND11, ZNF200, ZNF226, ZNF318, ZNF395, ZNF768, ZNF804A, ZNHIT3, ZRANB2
